Gene lists read by software from the paper's tables and supplementary files (Rummagene). Names were converted to human gene symbols, whatever the organism studied; row order is not kept.

Genes (6): TSHZ1, TBXT, ASAH1, GUCY2C, PCYT1A, GC
Column: 41598_2020_63463_MOESM3_ESM.xlsx-HP0532-Reference_Nucleotide_s
Caption: lower than the threshold adjusted for this type of analysis of P = 9.6×10−5 (0.05/5**2**)  supplementary table 2

Genes (6): GGT1, TEAD1, TBXT, CTSG, GCG, ASAH1
Column: 41598_2020_63463_MOESM3_ESM.xlsx-cagI_HP0540-Reference_Nucleotide_s
Caption: lower than the threshold adjusted for this type of analysis of P = 9.6×10−5 (0.05/5**2**)  supplementary table 2

Paper: PMC7162905
